Source: Rummagene, which extracts columns of genes from supplementary tables. Genes are given as human symbols even where the study used another organism, and not in the table's order.

Genes (19): SLCO4C1, ODC1, ARRDC3, SAMD4A, DENND2D, SLAMF7, RASGRP3, CX3CR1, HMGN2, CCR2, CD93, RAB42, PCDH12, ATP6V1C2, RND3, SLC5A3, MYBL2, SLC16A10, CCL2
Column: 10456_2025_Article_9980.nxml-Table_1-Gene

Genes (35): MYH9, NRP1, HSP90AB1, ACTN1, WDR1, FASN, HSPA5, HSP90AA1, ARF3, EEF1A1, COMT, DDX3X, ITGB2, PDIA6, CLIC1, LRPAP1, HSPG2, TLN1, CAT, CDC42, ANXA2, HSPA8, AOC1, IQGAP1, EEF2, XRCC5, HSP90B1, HSPD1, CAP1, CALR, RAC1, FLT1, SIPA1L3, VIM, NCKAP1L
Column: 10456_2025_Article_9980.nxml-Table_2-Gene_name

Genes (7): IL10, IL6, TNF, CCR2, GAPDH, MRC1, NOS2
Column: 10456_2025_Article_9980.nxml-Table_3-Gene

Paper: PMC12048422
